Paper: PMC7391104
Source: Rummagene, which extracts columns of genes from supplementary tables. Genes are given as human symbols even where the study used another organism, and not in the table's order.

Column: BMRI2020-4748264.nxml--Gene_name
Caption: bioactive compounds had no direct targets from Tusizi-Sangjisheng. The detailed information is presented in **Table 2**  The information of related targets of the Tusizi-Sangjisheng herb pairPSMD10MMP2HSPA5ACHEAHSA1NCOA4BAXALOX5ABCG5BIRC5BCL2L1ADRB2CASP8CTSDCAV1CD40LGTP53CLDN4F7CRPCXCL10CXCL11CXCL2CDKN1BCYP1A1CYP1B1CYP3A4DCAF5DPP4TOP1SELESULT1E1ELK1CCND1CCNB1GABRA1GSTM1HSF1HMOX1CHUKINSRIL1AIL1BIL10IL2IL6CXCL8MMP1Mapk1PRKACAMYCMPONCF1NFE2L2NCOA2PPARAPPARDPPARGSERPINE1TNKSKCNH2PTGS1FOSNPEPPSAKT1RAF1RASSF1RASA1ERBB2ERBB3RXRARUNX2CHEK2PON1SCN5ASLC2A4MMP3F2THBDJUNE2F1E2F2RELAPRSS1DIO1XDHDECR1ACACAACLYF10CYP2B6ECE1G6PDNOX1NOX3NOS3ACOX1EHHADHSREBF1AKR1B10MAOBCCNA2ESRRBGRIA2MAPK14NOS2NCOA1PIM1CHEK1HTR2AADRA1AADRA1BCASP9DRD1GABRA3GABRA5CHRM2CHRM3CHRM4OPRM1CHRNA7CHRNA2SLC6A4TGFB1AKR1C3SLPIBcl2AhrCYP1A2GABRA2GSTM2HAS2IKBKBMAPK8CHRM1NR1I2PIK3CGPTGS2PPP3CASTAT1SLC6A2VCAM1ABATADH1AADH1BADH1CCASP3CD44ICAM1TNFNR3C2PGR
Genes (149): SREBF1, CXCL11, HSF1, AHSA1, CHRNA2, CHUK, ACLY, SELE, CCNB1, THBD, XDH, CHEK1, GABRA1, CHRM3, CYP1B1, PTGS2, BAX, ACACA, MPO, TNF, MAPK14, ACOX1, CXCL2, AKT1, GABRA5, BCL2L1, NOS3, RELA, HMOX1, SLC6A2, NCOA4, ELK1, MMP3, F7, KCNH2, RASSF1, PSMD10, CAV1, CLDN4, SCN5A, SULT1E1, CHRNA7, NFE2L2, DPP4, ESRRB, HSPA5, PPARG, IL10, F10, NR3C2, PPARD, ABCG5, MMP1, IKBKB, NR1I2, PPP3CA, ADH1C, MAPK8, CYP1A2, TOP1, PGR, MMP2, EHHADH, CHRM4, ALOX5, BIRC5, F2, GABRA3, MYC, VCAM1, AKR1C3, PON1, JUN, GSTM2, CASP9, RUNX2, ICAM1, TP53, CHRM2, PIK3CG, CXCL8, ABAT, CDKN1B, PTGS1, ADH1A, CYP2B6, DIO1, NPEPPS, OPRM1, ADRB2, INSR, NOX1, E2F1, IL2, RASA1, GABRA2, CHEK2, CTSD, RXRA, GSTM1, PIM1, PPARA, ERBB2, SLPI, MAOB, NCOA1, CRP, NCF1, STAT1, CXCL10, FOS, TNKS, IL1A, SLC2A4, NOX3, SLC6A4, PRSS1, G6PD, CCND1, TGFB1, CASP3, ADH1B, ADRA1A, CD40LG, CHRM1, IL6, CYP3A4, PRKACA, AKR1B10, DCAF5, NCOA2, ACHE, SERPINE1, ADRA1B, CD44, E2F2, CCNA2, GRIA2, HAS2, ECE1, NOS2, DECR1, HTR2A, IL1B, ERBB3, CASP8, CYP1A1, RAF1, DRD1
